Paper: PMC4899892 (part 1 of 2)
Source: Rummagene, which extracts columns of genes from supplementary tables. Genes are given as human symbols even where the study used another organism, and not in the table's order.

Column: 12864_2016_2749_MOESM1_ESM.xlsx-mcf7_mutations-Gene
Genes (478): BCAN CLCNKA G3BP2 C1QTNF5 LY75 ZNF85 PNPLA3 MAP2K6 SYT15 DEPDC1 CDHR2 HELQ TUSC3 FABP6 RYR1 OCA2 GADL1 RGS1 ELAVL3 GAPVD1 LRP1 CNTNAP1 TSHZ1 NCAN TRDN FBXL4 RBP1 MAP2K3 CBY1 CFH CRHR2 ELP1 RHD GRM1 KPNA4 HSPB7 DMD TAS2R19 CFAP298-TCP10L HSPA12A MAST4 INTS6L USP17L2 ETAA1 FLRT1 NEK8 TRIM46 DDX10 BPIFB6 MBOAT7 ACOT8 AP1M1 NUGGC ELMOD3 NOBOX MCEE OSGIN2 MUC1 XAB2 FBXL18 BDH1 DOCK5 USP17L7 RNASEH1 TLL1 EPRS1 KIF4A AKR1B1 UBAP2 NTRK2 ACMSD AMIGO1 SYNE1 PRORP FJX1 TMEM41A RCN3 RASSF1 SPC25 ADAMTS7 ASB5 FSHR H3C12 EPHB3 MYO18B LUZP2 CPAMD8 DDX49 SEC63 EFEMP2 HCFC1R1 SORCS1 SSR2 NOM1 ADAMTS13 AXL ZBED3 NRL CHD1 HASPIN ITGA2B CDH15 SACK1F PROK1 ALDH7A1 CPM PIN4 PRAM1 SLC25A26 OSBPL1A CRLF2 TOP3A B4GALT2 PRIM2 GYG2 GRB14 NIPAL4 PPP2R3C NMB DSCAM HNRNPL CLCNKB XYLT1 CSF2RA SMCHD1 TRPC6 ATG4A FCER2 RRP36 DSG2 DCP1B NTPCR TRAIP SLC22A31 EIF2B5 TUFT1 BICDL2 INSL6 GCC1 DDX11 SLC27A6 KRTCAP2 ASXL3 CCDC85A TTC5 ADORA2A TDRD1 TFPT RPS4X SOX30 MEF2D NPRL2 RUNX1T1 GAD1 MYO10 MICU2 OTUD5 FBN2 SLC6A5 LMBR1 HNRNPM EGFL7 FCRL5 SSBP3 FSCN3 TMC4 GREB1 DRC5 TSC1 MGAM CFAP298 RUFY1 SCAMP3 TCTN3 DCC TLK1 MROH2B DHX8 DBT EPHA1 OXCT1 ZSCAN1 CDH23 LZTR1 LAMB4 CFAP95 C2CD5 CHI3L2 GJA8 SGSM1 LTBP1 NUP62CL ZMYND10 CUL7 CCAR2 NDUFA3 CLN3 ASTN2 GPRIN1 CNTNAP4 ZNF880 DAPK1 FKBPL ZNF324B ITPKC PIM2 NEB HLA-DRB5 ADAM19 OR13J1 HPGD PPM1F NOS2 MYRF ACE2 SLIT2 COL9A1 TMEM128 HYCC1 ABI3BP THOC5 FAM222B PLXNC1 NBEA B4GALNT3 SMARCD3 TTLL1 TRPA1 BIN3 JAG1 MACROD1 C19orf44 TNFRSF12A PTPRE CNTNAP3B B3GLCT SNX21 LGALS9C UNC5A EZH1 MLH1 CHERP DUOX1 DOCK4 CALM2 HNRNPK HTR3D SYNJ2 CREB3L3 POLN ZNF628 RNF26 STIM1 ZNF433 NOTCH4 CEP72 SYNCRIP PCDHB9 SEC24D ARHGEF11 KNG1 CYP20A1 SEL1L3 PHLDB2 ZNF836 PPAT MROH5 UBE3B EEFSEC FNTA ACVR1 MFN1 WDR73 TMPO CRACD FGFRL1 MRPL37 ANO4 ALDH3A1 TADA2B TMEM156 FATE1 CHD8 PKP1 ZBTB4 CTSO THOC6 HTRA1 ZNF135 ERCC2 PRR4 ANKRD36 ZYX TMEM176B KLC4 IKZF4 SULT1C4 PRMT7 ZNF470 FCAR PRSS1 RSPO1 CROCC TENT4A STK32C HK1 YTHDC2 SVEP1 PDZD11 SMPD3 HOMER3 RYR2 ARF5 EED MPHOSPH10 RCBTB1 DGKQ WDR1 ATP13A5 TMEM175 NKAIN3 CLK2 IQGAP3 PPFIA4 ERBB4 ANKRD52 TTLL9 HAP1 NOTCH1 KIAA1549 SUGP1 FAH TG NRCAM LPA RRP12 TAS2R20 L3HYPDH MCTP1 FES LY75-CD302 CPNE6 ZC3H12D TTC7A BRPF3 NLRP7 PVRIG MYO3B PADI2 LILRB4 SWT1 STAG3 ADGRE1 TRUB1 TECTA HLA-DRB1 DNAI3 ATF6B PAPOLA DUSP15 TM6SF2 ST3GAL2 AGPAT2 RUVBL1 SLC6A15 PIF1 RAPGEF6 KCNH8 TMEM258 ALPG PRKCSH CEP290 CCNE1 NAT14 NR5A1 ARHGAP33 INPP5A SLC15A4 SIDT1 EZH2 PRSS36 PMS1 ZFAT KCNMA1 FNIP1 DUSP12 SLC22A6 SYCP2L CSMD3 RAB41 UPK3A NKX2-8 COL26A1 PGR ASB10 BTNL3 SLC35D2 PTK2B NBPF3 CNOT1 ABCC8 TMEM14C HLA-B ITGAE GRPEL1 ARHGEF37 SKOR1 ANXA5 HLA-DQB1 AIFM3 CACUL1 POLR3E MTCH1 PPP6C PANK4 NOSTRIN SUSD4 HERC2 DSC1 SLC2A9 ZNF211 UPB1 NPAS2 RSRP1 PAPPA HECW2 TRABD GPC5 NCOR1 TCTN2 AFP DOCK8 TLX3 ADCY8 AGT CACNA1C CCT8 RAD18 SHF MERTK TOX3 OR2T27 TMEM71 DNAJC13 SULT1B1 KCTD9 NUP210L MPL CD82 DBH LYZL2 MYO18A NEDD1 SLIT1 JUP PTPRA MFRP OPLAH LYZL1 ACTMAP PHF8 SNAP47 CACNA1A JKAMP CFAP53 IRX1 PYROXD1 SKAP2 ABCD4 TMIE MTERF1 PIWIL1 MUS81 PRSS3 DRD5 SAMHD1 ABHD10 PCDHB8

Column: 12864_2016_2749_MOESM1_ESM.xlsx-mcf7_mutations-symbol
Genes (492): RRP36 CDH23 ITGAE NPRL2 NBEA EIF2B5 ITPKC MRPL37 SEC63 TRABD DBH ALPG PKP1 CD82 DEPDC1 DDX49 FBXL18 KCNMA1 TMEM14C ATP13A5 OTUD5 HLA-DQB1 CHERP TMC4 CHD1 RYR1 CNOT1 OR2T27 DSCAM CDH15 SCAMP3 ST3GAL2 HSPA12A INTS6L HTRA1 PRR4 H2BC17 BPIFB6 PRAM1 CRLF2 MTCH1 ZSCAN1 AKR1B1 CRHR2 KPNA4 ARHGEF11 PCDHB8 CROCC PIF1 RGS1 B3GLCT SKAP2 TRPA1 CFAP298 FCRL5 ELP1 ZC3H12D GPC5 PMS1 ZNF836 TOX3 GAD1 C19orf44 SACK1F PCDHB9 CEP72 CSMD3 EGFL7 ZNF324B PRIM2 DAPK1 HK1 SULT1C4 DRC11L ANXA8L1 GADL1 CSF2RA GRM1 CTSO NRL SORCS1 DBT CALM2 DDX10 PPFIA4 PIM2 RSPO1 ASB5 NCBP3 COL26A1 TG HOMER3 LGALS9C DOCK8 NOBOX ABHD10 NTRK2 SLC15A4 NOTCH4 LRP1 RSRP1 CHI3L2 SLC6A15 CNTNAP1 OCA2 DOCK5 TCTN2 TDRD1 JAG1 SSR2 FNTA CPNE6 GRB14 PNPLA3 SYNJ2 RHD EZH1 NMB RNASEH1 NOS2 AP1M1 MFN1 CNTNAP3B ANKRD52 HNRNPK TCTN3 EZH2 ACE2 AGT MPHOSPH10 ACTMAP CCNE1 SULT1B1 NKX2-8 SHF NAT14 DDX11 LPA ERBB4 SMARCD3 NPAS2 ANKRD36 PANK4 TMEM151B ZNF85 PRSS50 MFRP PRMT7 ANXA5 CFAP95 TRPC6 SLC25A26 USP17L2 CLN3 CNTNAP4 ADCY8 KIAA1549 BIN3 SLC27A6 PRSS36 CCDC85A ATG4A TSHZ1 DHX8 RPS4X GPRIN1 TADA2B SWT1 ADAMTS13 CREB3L3 PPP6C AMIGO1 RUNX1T1 RBP1 STK32C PYROXD1 DUSP12 GAPVD1 HTR3D MROH5 UBAP2 STAG3 TRIM46 STIM1 SLC22A6 BRPF3 LYZL2 FSCN3 NLRP7 FCAR SSBP3 PIK3R6 MUS81 CYP20A1 JUP CLK2 ITGA2B ANO4 IQGAP3 FBN2 HCFC1R1 CACNA1A NEK8 SYNCRIP RAB41 ZFAT WDR73 GCC1 HSPB7 PHF8 CFAP54 TMEM156 SYT15 SUSD4 ZNF211 PVRIG SUGP1 TMEM176B AFP RCN3 LMBR1 SVEP1 PDZD11 SLC35D2 RUVBL1 NIPAL4 H2AC17 GYG2 NUP62CL TMEM41A NTPCR FCGBP TMEM71 MAP2K3 HAP1 PAPOLA DUOX1 FAH ASXL3 PROK1 PPM1F CHD8 POLN AXL C1QTNF5 NBPF3 FNIP1 PLXNC1 NBPF9 ADGRE1 PRSS3 PTPRA B4GALNT3 DNAJC13 OR13J1 DSC1 UPK3A SKOR1 RUFY1 RAPGEF6 THOC5 MYO18A MPL MGAM ELAVL3 HERC2 LZTR1 FLRT1 CFH UBE3B UPB1 DCP1B SOX30 HLA-DRB5 ZNF470 PRSS1 MAP2K6 EEFSEC BICDL2 TUSC3 ALDH3A1 SMPD3 SNX21 DRC5 IRX1 EFEMP2 LYZL1 KCTD9 SGSM1 RCBTB1 PPP2R3C TRUB1 XYLT1 DGKQ MAST4 PADI2 TTLL1 KCNH8 PGR DMD TMEM258 JKAMP XAB2 NOSTRIN TRDN TTC7A CCT8 HNRNPL TRAIP NKAIN3 SLIT2 BTNL3 TNFRSF12A MACROD1 AIFM3 NUP210L SEC24D SAMHD1 ATF6B MLH1 HPGD B4GALT2 TLL1 CBY1 SEL1L3 MUC1 TUFT1 TMEM175 MYO10 DRD5 NOTCH1 MCTP1 ARHGAP33 SIDT1 PAPPA ASB10 MYO3B CDHR2 PHLDB2 MYO18B NUGGC LUZP2 SYNE1 SLC22A31 ABCC8 TSC1 MEF2D C2CD5 ELMOD3 OPLAH ACOT8 FKBPL CPAMD8 TECTA CPM CLCNKA FAM222B CRACD TLX3 FATE1 FJX1 LY75 EPHA1 LY75-CD302 ZNF433 FCER2 PRKCSH KNG1 LAMB4 CUL7 HYCC1 POLR3E ZNF880 LTBP1 H3C12 ACMSD TLK1 ADAM19 PTPRE NEB ZBTB4 OSGIN2 USP17L7 ARF5 NCAN TAS2R20 BCAN DOCK4 TMEM128 OXCT1 RNF26 TAS2R19 WDR1 PPAT FES ALDH7A1 MYRF SMCHD1 ZBED3 ACVR1 ZMYND10 MROH2B ADAMTS7 HASPIN ETAA1 SYCP2L RRP12 TMPO TTC5 RYR2 ZNF628 NOM1 COL9A1 SPANXN2 ABI3BP MICU2 BDH1 FSHR MBOAT7 HLA-DRB1 ASTN2 GRPEL1 TPTE GJA8 EPHB3 YTHDC2 CACNA1C SLC2A9 DCC KLC4 SPC25 ARHGEF37 EED TMIE THOC6 DNAI3 LILRB4 TOP3A FGFRL1 PIWIL1 DSG2 HNRNPM ADORA2A ABCD4 HLA-B CCAR2 IKZF4 RASSF1 HELQ HECW2 PRORP MCEE NR5A1 EPRS1 SLC6A5 G3BP2 SLIT1 NRCAM NDUFA3 FBXL4 CEP290 NEDD1 FABP6 NCOR1 UNC5A ZYX RAD18 TFPT ERCC2 L3HYPDH CACUL1 TAS2R14 DUSP15 INSL6 PIN4 KRTCAP2 MTERF1 ZNF135 CFAP53 KIF4A INPP5A CLCNKB PCDHB16 TTLL9 SNAP47 TENT4A AGPAT2 MERTK GREB1 PTK2B TM6SF2 OSBPL1A

Column: 12864_2016_2749_MOESM1_ESM.xlsx-mcf7_class_A-Gene
Genes (68): DMD ALDH3A1 ZBTB4 ACVR1 BRPF3 INPP5A KIAA1549 TADA2B SNAP47 TMIE HAP1 OPLAH PRAM1 IQGAP3 FBN2 B3GLCT OR13J1 FGFRL1 DOCK5 STIM1 OSBPL1A BCAN RYR2 RCN3 ZNF628 ZMYND10 CRHR2 SLC22A6 GREB1 GAPVD1 RGS1 AFP L3HYPDH GPC5 ACTMAP RCBTB1 TMEM175 NIPAL4 BPIFB6 PPM1F CRACD RBP1 GRB14 PIM2 ARHGEF37 TLL1 ZNF470 IKZF4 DDX10 SKOR1 FLRT1 CNTNAP3B MROH2B NEK8 MYO18A CUL7 HYCC1 TSHZ1 CDH23 CCDC85A MAST4 TRIM46 CPAMD8 MCEE ZC3H12D NBEA NOSTRIN FES

Column: 12864_2016_2749_MOESM1_ESM.xlsx-mcf7_class_A-symbol; 12864_2016_2749_MOESM1_ESM.xlsx-mcf7_class_A_comp-symbol
Genes (69): KIAA1549 NIPAL4 HYCC1 NOSTRIN IQGAP3 CPAMD8 SNAP47 RYR2 ACVR1 TADA2B NEK8 MCEE HAP1 ALDH3A1 AFP MYO18A FBN2 B3GLCT PRAM1 OR13J1 RCBTB1 GPC5 FLRT1 ZBTB4 DMD GREB1 FGFRL1 ZNF470 RGS1 CCDC85A GAPVD1 ZMYND10 DDX10 ACTMAP L3HYPDH SKOR1 ARHGEF37 BPIFB6 TMEM175 GRB14 ZNF628 BRPF3 PPM1F IKZF4 TRIM46 ANXA8L1 CDH23 FES OPLAH TLL1 CUL7 PIM2 RCN3 TSHZ1 TMIE BCAN INPP5A RBP1 STIM1 CRACD SLC22A6 MAST4 DOCK5 MROH2B NBEA CNTNAP3B ZC3H12D CRHR2 OSBPL1A

Column: 12864_2016_2749_MOESM1_ESM.xlsx-mda_mutations-Gene
Genes (494): DSC2 CDC42BPA SMG1 ZSWIM1 ACAD8 METTL27 TMEM120A SCN1A NOTCH2 USP33 WAS CPNE3 SP100 HOXD11 ADCK2 CARD11 TPSD1 SLC9B1 NTM ENPP2 INSR ALPK2 GLP1R CEP72 BCR HBG2 ANK1 CENPC PNPLA7 PALD1 LILRB1 ABRAXAS1 SMC4 NUP188 CSMD1 MYBPC2 FTH1 ZNF320 CD33 IRF5 GATAD2B USP32 YTHDF1 LTBR SPDL1 MAP3K5 LHB CHD3 GSTA4 CATSPER1 WDR83OS DENND2B OPRM1 EBF3 PTPRA BTNL9 C4orf50 CELF5 GATA5 TGM1 CFAP210 BIN1 PPFIA4 FHOD3 IMPA1 C8orf58 MBD5 RYR1 TENT4A MATN3 PFN3 SLC28A3 NUGGC TSPOAP1 TRIO INF2 TRMT9B HOXD13 RPL13 TM7SF3 CDON CORO1A NBPF3 COL5A3 CYFIP2 C11orf58 ASPDH PDK4 NCLN NR4A1 MYO3B PDE1C IFIT1 AKAP13 VWF MST1 STK36 ADAMTSL4 TMEM258 ATP6V1B1 STX17 PCP2 DMKN TRRAP SLA WDR83 ITGB1BP1 DCHS1 NCOA2 BTBD16 BNC1 RABGGTA NDUFB2 KIF6 SCAMP1 ADGRE1 DLG2 MRTO4 SEC61A2 GNA11 TG CCAR2 EPHA5 CYB5R2 TPPP2 SLC13A3 CACNA1A PAPSS2 PPFIBP2 SFTA2 PDE10A RHPN2 PTPN14 MROH5 HLA-DPA1 LRP1 NECTIN2 ACAT1 ADGRE2 ERLIN2 VPS16 DEPP1 LYVE1 MFAP3 ARID5B FBN2 GRK6 HOXD12 AHNAK ANKRD30BL KMT2C RNF123 CLCNKB GARIN5A CUEDC2 ADCY1 PCK2 DHPS AGL ATL3 PGD DGKD RABL2B FADS3 ABCA9 CLIP2 FAM131B DLX4 SPIB SERPINB4 DMTN EPB41L4B LAMA5 TJP2 FIP1L1 UPK3B CACNA2D3 MDM4 PDIA2 F12 RNASEH1 ASTN2 FAF1 CA5B GPR153 IMMT RPL27A TRAPPC12 SLC34A1 NINJ1 NCKAP5 UNC5D KIRREL2 DOCK2 FXR1 ANPEP TPRA1 SPO11 DRD4 NLRX1 APEH AQP3 COQ8A LIPA DOCK1 CDHR5 TMPRSS2 CACNA1I GPR78 NRL SGF29 POR TRIM9 IQCE CYP11B2 ISG15 YBX2 EPB41L4A PROM1 ZNF441 SEC24C PIEZO2 DOCK5 NPHS1 SLIT1 SLC9A6 KIF26B B4GALT7 NOTCH1 OSMR PFDN5 NUDCD3 SLC27A5 UNC5A SNRPD2 MGAM OR10A2 COL13A1 CSMD2 PRDM8 PPAT TESC AMPH CCT6B DMBT1 SULT1A2 ACP6 PITPNM2 GLB1L3 PPP1R36 PCSK4 TUBB1 OAS3 SAXO3 RYR2 SH3GLB2 WDR27 SMURF1 MELTF PET100 TFDP1 SPG7 NDRG2 SLC37A2 TRIT1 PSD WWP1 PLPPR2 BEST1 METRNL OR10G7 HERC2 RBM11 C4orf17 RYBP XDH INPP5A NR1H3 KIF1B ANGPT2 DCP2 CNTN2 NUDT5 SCGB1D2 ZNF783 ZMIZ1 POLD1 RGS3 FERMT1 TONSL MAP2K3 METTL22 GML DIPK1A ATP5F1C TMEM89 OPLAH CFAP95 USP24 XAB2 MCPH1 CETP PAPOLG SLC11A1 MCC KIT HSPA13 STC1 JOSD2 DCD ETV1 DOCK6 RFTN2 QPCTL SCN9A CNTRL BRWD1 UBAC2 SLCO4C1 GRHL2 ATP5F1E DZIP1L FBXW9 DEAF1 HLA-DRB5 TMEM151A ZCCHC2 UBR2 ZSWIM8 NSMF VPS8 SPATA13 PLEKHA6 DIAPH2 LRSAM1 THOP1 RNF220 ITGAX SLC45A1 ARHGAP33 FAM216A AKR1C3 BRD3 PHF2 FASTKD4 SLC2A4 GTF2IRD1 PROP1 SIRT5 TMEM183A ELN STK38 SPATA21 LIG3 RPA2 AGRN RPS9 ANGPTL8 FAM114A2 GALNT10 SLC9C2 BICDL1 SLC29A4 RUVBL2 MAP3K1 PIGL SLC26A6 PLEC TTC22 MYRF PIBF1 TNPO2 DPP4 ESPL1 ASAH2B VDAC2 FAABTP JAK3 IQGAP2 HPS5 ZNF558 MYO7B GRID1 IRF7 IGSF9B CPZ ZXDB VARS2 SYVN1 PTPN2 RAB11B NRP2 GXYLT2 SCRT2 PLA2G4A GPN3 WDR62 ZBTB11 ANLN NLRP4 PTPRR CUX2 FGB MTUS1 IRAG1 PLPPR3 EPG5 ITM2C DRD2 MERTK SPATA25 SLC35E2B DNMT1 CFAP221 DLGAP2 DCLRE1C CST2 WDR91 PRR27 TOMM40 IFNLR1 ADCY8 NDEL1 TOX MAGED2 TMEM132E WASHC1 FIS1 ABCA13 IPCEF1 TTC39B MTR MRPL49 CHCT1 FAM47C AQP7 TICAM1 CNGB3 SORBS2 FBXL15 ARL6IP4 MAP3K13 GEMIN2 SIVA1 LILRB5 RICTOR GARIN1A NLRP3 PHF19 REEP6 ERAP1 GAS2L3 PDGFRA DNAJC13 PSPH RASGRP4 DNAJC1 CEACAM1 PLPPR4 ZSWIM3 TECTB FRG1 RSRC1 CDK11B LRRC74A PTBP1 KDM1B NCAM1 CDKL4 RASA1 ATF1 S100A11 TRIM34 FSD1 CMTR1 ZNF543 MLXIPL LMTK2 RNF121 PADI2 PRSS1 TRIM29 ADRM1 SIDT1 CHRNA9 ARHGDIG TTC17 TRIM6-TRIM34 LILRA2 SERPINB7 USP6 RASSF4 NDST2 CFAP46

Column: 12864_2016_2749_MOESM1_ESM.xlsx-mda_mutations-symbol
Genes (499): LMTK2 CHRNA9 PPFIA4 FAM131B NLRX1 SPO11 JAK3 FSD1 NDST2 ZBTB11 RNF123 GSTA4 ITM2C MAP3K13 NLRP4 HLA-DRB5 ZSWIM3 ATF1 ZSWIM8 SLA PAPOLG DCHS1 PLEC VPS8 RPA2 TPTE RGS3 PDGFRA GPR75-ASB3 SLC34A1 TGM1 RBM11 PNPLA7 GALNT10 RICTOR GATA5 TRRAP CUEDC2 TM7SF3 AGL CDHR5 CPNE3 NECTIN2 LILRB1 SPATA13 FASTKD4 RABGGTA SMG1 AGRN DMKN INPP5A HBG2 CARD11 VARS2 TRIO C4orf50 DPP4 DNAJC1 ELN IQCE TMEM183A PLA2G4A INSR TRMT9B FIS1 PDIA2 PADI2 GAS2L3 SLC9C2 SPATA21 PITPNM2 IRAG1 ZXDB FADS3 CACNA1A TOX TUBB1 POLD1 XAB2 RAB11B LRRC74A CYFIP2 ANLN RABL2B BCR CDON EPHA5 TNPO2 AQP7 NR1H3 RPL27A TPPP2 USP6 TESC CLIP2 DGKD C4orf17 WDR91 JOSD2 FBXW9 DNMT1 ASTN2 PTPRA LIG3 KIF1B CATSPER1 SLC35E2B ERLIN2 DCLRE1C MAP3K5 NSMF POR DOCK2 SLC37A2 CFAP46 MTUS1 NDUFB2 CACNA1I RASA1 ATP6V1B1 VDAC2 CSMD2 PPFIBP2 SLIT1 TMEM258 COQ8A MAP3K1 COL13A1 NBPF14 ADCY8 MELTF REEP6 IPCEF1 INF2 PTPN14 ZNF320 DNAJC13 CORO1A MYO7B WDR83 EPB41L4B HOXD11 SIVA1 EPG5 GTF2IRD1 PET100 ARID5B LIPA GXYLT2 MYRF GLP1R CENPC CFAP221 DZIP1L BEST1 C11orf58 IRF7 NRL PCK2 AMPH NR4A1 ISG15 IMPA1 DCP2 PAPSS2 SERPINB7 VWF PLPPR3 AHNAK DRD4 HPS5 PIGL DSC2 MLXIPL MCPH1 AKAP13 SLC9A6 ZNF441 MERTK UNC5A ARL6IP4 HERC2 PIEZO2 GNA11 KIF26B ADGRE2 B4GALT7 QPCTL SLC27A5 CSMD1 USP24 TMPRSS2 ANGPTL8 STX17 RNASEH1 LHB PFDN5 STC1 NINJ1 GARIN1A PCP2 CCT6B SCGB1D2 STK36 NRP2 ITGB1BP1 FHOD3 MTR LAMA5 WDR83OS LRSAM1 C8orf58 TICAM1 ADAMTSL4 TENT4A TRAPPC12 CNTN2 NLRP3 STK38 SIDT1 DEPP1 IMMT SLC26A6 HOXD13 PROP1 SERPINB4 MRTO4 CNTRL ITGAX IFIT1 ASAH2B TTC39B BRD3 SORBS2 ADRM1 CYB5R2 OPLAH PRDM8 PDE10A CNGB3 PHF2 KIT PIBF1 NCKAP5 NCAM1 SFTA2 SLC45A1 NUP188 SPG7 PCSK4 UBAC2 ANPEP PLPPR4 BNC1 CETP ZCCHC2 MROH5 ADCY1 WDR62 FAABTP WAS CHCT1 FAF1 GEMIN2 NOTCH2 ATP5F1E NUDT5 PSD TONSL AQP3 FXR1 CHD3 FRG1 ZNF558 SNRPD2 SLC9B1 ZMIZ1 ARHGAP33 RHPN2 DMTN ANK1 ETV1 CUX2 MAGED2 MAP2K3 BIN1 NPHS1 MST1 DEAF1 MDM4 METTL27 NDRG2 RNF121 SLCO4C1 USP32 COL5A3 MCC FTH1 RYR2 RASSF4 TSPOAP1 CPZ CCAR2 IRF5 GPR78 ADGRE1 GATAD2B UBR2 WWP1 CEACAM1 OR10G7 DOCK5 CST2 ABCA9 GLB1L3 TTC17 FAM114A2 UNC5D IFNLR1 DLGAP2 TTC22 SCAMP1 TMEM120A CDK11B THOP1 NCLN FBN2 LYVE1 CDKL4 MRPL49 METTL22 GPR153 PFN3 DRD2 KDM1B SYVN1 TOMM40 VPS16 MYBPC2 SP100 RYBP DENND2B LTBR PPAT FAM216A TYW1B MGAM FBXL15 GRK6 OAS3 METRNL LILRA3 FCGBP ZSWIM1 DIPK1A HOXD12 ASB3 PDK4 ATP5F1C ACP6 SIRT5 ACAT1 ABCA13 F12 FGB TG ADCK2 TPRA1 PSPH CA5B PTPN2 BICDL1 S100A11 SPDL1 TECTB SLC13A3 HSPA13 PRR27 ACAD8 CFAP210 GARIN5A MBD5 PDE1C TMEM151A DIAPH2 WDR27 SLC2A4 HLA-DPA1 PRSS1 SMURF1 LILRB5 TRIT1 CEP72 CD33 RUVBL2 GRID1 DOCK1 MFAP3 PTPRR RNF220 CELF5 USP33 ABRAXAS1 UPK3B PTBP1 ESPL1 ERAP1 SLC11A1 NTM LILRA2 ANGPT2 ASPDH RSRC1 OPRM1 YTHDF1 SGF29 TRIM9 ANKRD30BL YBX2 CLCNKB PROM1 NCOA2 RYR1 SAXO3 SLC29A4 TRIM6-TRIM34 EPB41L4A GML MYO3B PALD1 FIP1L1 PHF19 BRWD1 SLC28A3 SCN9A ZNF783 GPN3 OSMR SH3GLB2 IQGAP2 DLG2 DMBT1 TRIM29 RFTN2 CACNA2D3 NDEL1 APEH KIRREL2 ALPK2 EBF3 NUGGC LRP1 SCN1A TMEM89 NBPF3 MATN3 PLEKHA6 DHPS KIF6 RPS9 ATL3 ARHGDIG TMEM132E CYP11B2 NUDCD3 IGSF9B BTNL9 SCRT2 XDH TJP2 SULT1A2 PGD AKR1C3 TFDP1 TPSD1 DCD PPP1R36 SEC61A2 FERMT1 CMTR1 RPL13 RASGRP4 DLX4 OR10A2 CFAP95 FAM47C SEC24C BTBD16 SMC4 NOTCH1 SPATA25 CDC42BPA KMT2C ENPP2 GRHL2 DOCK6 TRIM34 ZNF543 SPIB

Column: 12864_2016_2749_MOESM1_ESM.xlsx-mda_class_A-Gene; 12864_2016_2749_MOESM1_ESM.xlsx-mda_class_A-symbol; 12864_2016_2749_MOESM1_ESM.xlsx-mda_class_A_comp-symbol
Genes (67): CARD11 TFDP1 IPCEF1 MELTF NCKAP5 PITPNM2 DIAPH2 COL5A3 RAB11B FBXL15 ZNF441 TRMT9B CLIP2 SLC29A4 SIRT5 GXYLT2 LRRC74A CETP ABCA9 RABGGTA PCSK4 BICDL1 DEAF1 NOTCH2 ADAMTSL4 IGSF9B LAMA5 IRF5 CACNA2D3 ZNF558 ZXDB DPP4 ZCCHC2 MYBPC2 DCHS1 OR10G7 KIF26B WDR27 DLG2 RABL2B METTL27 FAM47C TPRA1 EPHA5 USP24 UBAC2 RHPN2 VWF AHNAK AQP7 DCP2 AQP3 GARIN1A TPSD1 PADI2 CHD3 HLA-DRB5 ZBTB11 ITGB1BP1 SLC11A1 XDH CYP11B2 GLB1L3 YBX2 MYO7B GPR153 CACNA1I

Column: 12864_2016_2749_MOESM4_ESM.xlsx-mcf7_gpec-Official_Symbol
Genes (97): BRPF3 CPA6 ACVR1 TLL1 NEK8 HTATIP2 ADAM22 RYR2 SBDS CROT TYW1 DDX10 FGFRL1 FES GPAM NBEA ANXA3 RALGAPA1 AFP GPC5 FKBP1A RDX CASP4 MRPS10 ATP6V0E1 SMURF1 PITPNA LPCAT1 XPNPEP1 EIF4H KIAA1549 PPIE FBN2 TRRAP AP4M1 TPMT E2F4 CDS1 POF1B SEMA3C RCN3 AKAP9 GTPBP10 FLRT1 RCE1 ABCB4 HAP1 GNGT1 ZNHIT1 CLDN12 RUVBL2 CFL1 MCEE ARPC1B ALDH3A1 FZD1 FBXO17 DBF4 CRHR2 PON2 B3GLCT SEMA3E BUD31 CDC25B BCAN ORC5 NTN1 RNF31 CUL7 ZMYND10 STIM1 CDH23 PIM2 SLC22A6 INPP5A SLC25A13 ADGRL1 GRB14 DMTF1 DOCK10 SMC3 PRAM1 PPM1F RCBTB1 OPLAH DMD CYP51A1 TSHZ1 SEMA3A UBE2J1 GAPVD1 RGS1 DOCK5 TLK1 PEX1 MTERF1 MYO18A

Column: 12864_2016_2749_MOESM4_ESM.xlsx-mda_gpec-Official_symbol; 12864_2016_2749_MOESM5_ESM.xlsx-mda_classA_cnv_expr_gpec_rank-Unnamed_3
Genes (130): COL5A3 RXRB CTPS2 POLA1 HCCS PIGA LRRC74A DLG2 TBL1X MPDZ ITGB1BP1 MBTPS2 FBXL15 RIOK1 MED14 PIR EIF1AX PDE1C PSIP1 DPP4 XPO5 PADI2 CDK16 HADHB ITGB8 UBA1 NOTCH2 SYAP1 TIA1 PDHA1 DCP2 MAPK13 CD99 CETP USP11 CRYZL1 CACNA1I TRMT9B COL18A1 GPR153 LSM2 RBM10 RBBP7 AQP3 IRF5 VWF CA5B CDK14 MELTF MYO7B SRPX PPP2R3B USP9X TPSD1 USP24 STS TFEB HLA-DRB5 DDX3X DCHS1 YBX2 ERMP1 SCML1 PRDX4 LAMA5 DHRSX RIF1 CLIP2 CSF2RA PCSK4 TAB3 NDUFB11 RAB11B ARSL KDM6A CPA4 JAK2 CLCN4 FBXO9 VARS1 MYBPC2 SIRT5 NFX1 RPS6KA3 CHD3 AQP7 XDH CYP11B2 AP1S2 CARD11 CASK ATP5PF GLB1L3 ITGA1 EPHA5 ABCA9 SEMA3A SKAP2 EXOC2 PRPS2 RHPN2 EML4 PRKX UHRF2 CACNA2D3 MSL3 RABGGTA ADAMTSL4 RABL2B SLC11A1 PITPNM2 DMTF1 KDM4C IQGAP1 RGN NFYA EIF2S3 GALNT10 METTL27 ADAM22 ZFX SLC9A7 TFDP1 RAI1 ZNF76 JADE3 RP2 SH3KBP1 SLC29A4 UBR2

Column: 12864_2016_2749_MOESM2_ESM.xlsx-details-Gene_name
Genes (396): MMP1 EEF1A1 CTSB HDAC1 KLF6 PRKCA BANP HOXA10 PTK2 KLF4 CLDN3 GSTA2 CXCR1 IL13 CDK2 CXCR3 TXNIP HMGCR KLF10 CREB1 SCN5A HBP1 NOTCH4 BRCA1 ABCC11 ADAM17 NDRG1 PLK1 TFF1 CTNND1 RAD54L IFNG IGF2 SOCS2 BCL2L14 STAT5A MATK RB1CC1 CEBPA NOTCH2 GSN CD1A CSF1R STS CCR7 ACTB NRG1 EGLN3 CTSD SEPTIN9 CCNE1 ADAM11 GDF15 SULF1 SIGMAR1 SLIT2 HYAL1 CYP27B1 ABCB1 CD40 IRS1 NOTCH3 AMPH HSD11B2 SCARB1 NPY1R GPER1 IGFBP4 CAMP ATOX1 PTGS2 CLDN2 NONO CTSL IL24 TGFB2 KLF5 IQGAP1 AGTR1 CCN6 ARHGAP35 PTK6 CCL2 IGFBP3 PTN MCM2 BCL2 PCGF2 CXCL12 PAK1 NCOA3 SPHK1 MBD2 RBPJ ITGA6 C3 PTPN11 ADAM23 EXTL3 TSPAN13 GMNN CDK1 ABCG2 LARP6 ROR1 NOS2 SMAD2 CYP11A1 KDR BCL2L1 RHOBTB2 CD24 HPGD CYP1B1 FABP5 ABCC2 ALB EPCAM P2RY1 CYP1A2 MUC5B MET LSM1 VEGFD IL2 STARD10 SP1 LIMK1 STAT3 G6PD BGLAP CRIPTO SRCIN1 ATM MXD1 IRS2 FOSL1 ABCC5 PECAM1 RRAS2 CDKN1B ERBB4 GH1 LRBA ABL1 E2F1 FTH1 CHN2 KCNA3 TERT DIRAS3 FHOD1 IL1A SLC39A7 VAV3 PRDX1 ERBB2 MAPK3 DLC1 ACACA SERPINB2 FOSL2 BST2 TK1 HAS2 DNAJA3 KIT EGF IGFBP2 CYBA FASLG YBX1 LCN2 SKI BAG1 FOS FAU PPARG CCNC PIK3R1 MYC FFAR1 BMPR1B MUC4 TIMP2 PF4 HOXA1 CASP7 CCNB1 CHKA RET MIF CCND1 MUC2 CHGB ICAM1 ADAM15 EGFR ZNF703 LGALS3BP SPRY1 DPYD RAC1 CYP2C9 USP33 NME1 BTRC SIM2 ACP1 DNMT3B PRLR OSM PFN1 MVP SLC2A5 SOD1 MMP9 MAGEA1 SAFB MUCL1 FES TNF TEK AKT1 AREG TIMP1 MACROH2A1 FAP FOSB EGR1 CSTA CASP3 ATF4 SIX1 ARHGDIB LEP ABCC3 GJB2 DLX2 MAPK9 PLCB2 FGF4 ITGB3 KHDRBS1 RELB FGF2 CDKN1A CTNNB1 ECD ADORA3 PDPK1 RB1 CD151 E2F2 TP53 THRA PHB1 RARB CXCR4 CDKN2A CYP1A1 AR SMAD4 CSF1 HPSE GAB1 MTA1 PTPN1 IFNB1 ACE HBB ACHE CYB5A EIF3A MTA2 ESRRA BEX2 TAP1 STAT1 MUC5AC CRK LTF CYP17A1 MEP1A ENG BAG4 IGF1R SERPINB5 RBBP7 SPDEF LRRC32 MMP11 XIAP PRKCH NECTIN4 CBL ERBB3 SLC2A4 TRIM25 STYK1 HSPA5 NUP88 RBM10 G3BP1 PTPN6 CDK4 ABCC1 IL6ST PPARD ABI1 HFE HP ACTN4 CD59 ADAM10 GRB2 MAP2K1 PPP5C GRN RXRA TGFB1 FRK BRCA2 UBE2S F3 NAT2 GSR ADAM28 BDKRB1 SHC1 MYL2 RRAS KRT14 IBSP POSTN TACC1 SLC12A6 MGMT PML VIM HSP90AA1 CCDC88A RAB25 CDK6 CLU CDH5 HOXB9 JUN MUC6 MRC2 MYBL2 ADAM12 SP4 CAV1 WT1 RARA CYP24A1 ABCB4 EIF4EBP1 PTBP1 COL18A1 FGF7 CTTN BARD1 MTDH GLI1 AKT3 BSG CCND3 MTHFR MMP3 EPHB4 TFRC CYP2D6 JUND ACP5 EZH2 MUC1 GJA1 CD274 CCNA1 FGFR2 VEGFA IGFBP1 MACROH2A2 MUC16 IL6 MDM4 ERP29 EPHA2 EIF4G1 BCAS2 MKI67 TIE1 ITGB4 MYCN

Column: 12864_2016_2749_MOESM3_ESM.xlsx-mcf7_cnvs-Gene_Sym
Genes (418): FN1 ANGPTL5 ARIH2 GCH1 TTC3 SERP1 SF1 COX7A2 CERS4 MIS18A STK33 TPMT BUD31 TPGS2 SUZ12 PLA2G4F TPD52L2 ABCC4 NAV3 RAB40C ABCA13 PKHD1 GRHL2 ERGIC1 ABCC1 BTN1A1 CLC SEMA3A VAV2 PPP4R4 EXOC6 APOOL RNF6 HCK H2AZ2 NBPF1 TCF7L2 PROSER1 GNAI1 AKIRIN1 IZUMO1 TBK1 TEP1 CORIN POR STYXL1 ACTN1 PITPNA CARMIL1 CEP128 MAGI2 XAF1 COX7A1 AKAP9 RNASEH2B LPCAT1 TMEM135 ATP6V0A4 TIAM2 DBF4 RALGAPA1 ZZEF1 ZNHIT1 PISD IFI16 MGAM PRKRIP1 NOMO1 TMEM255A MAP3K4 XPNPEP1 RIN2 CROT CDYL CYP3A7 EMC2 LAMA4 CADPS USP25 SLC17A4 OARD1 RPL26L1 SBDS DNAAF9 COL16A1 SMURF1 SULT1B1 ABCB1 ZDHHC16 ADGRF5 DOCK2 ADCYAP1R1 HGF CALN1 POF1B BTNL3 SLC1A6 WDR41 PTK2 ARHGAP15 GRM3 PPA1 ANXA5 SPDYE21 PDZRN3 CDK14 COL6A2 CCDC146 WNT3A CACNA1A EVC2 COL5A2 CYP3A4 CUX1 SP140L RP2 HSD17B7 MTRF1 COL24A1 SYCP1 ELK3 ORC5 AKIP1 PLEKHA6 CLASRP SLC6A16 SRGAP3 ANXA3 TCERG1L CKS1B TNNI3 IDE CCDC42 MPZL3 VPS50 ZNF639 MGRN1 OSCP1 APBA2 TMEM243 COL19A1 G3BP2 HUNK MTOR SORCS1 RASA4B CCDC158 SORBS1 IL16 DCLRE1C ZFYVE26 PXDNL FA2H LRP10 RASGRF1 IGF2BP3 CDC25B DCAF1 CASP4 SLC12A6 MYLK4 HLA-DRB5 PIWIL3 UTP4 CREBRF CLPX SERINC3 SPATA18 QRICH2 ANAPC4 ARPC1B SLC18A2 PMPCB NRXN3 MAD1L1 PTPN12 NRXN1 SRRM3 SEMA3E PDCD2L MAJIN LY6G5C SEC24A SEMA3D TPR SHANK2 SAMD15 NTN1 EIF4H DLG4 GLUD1 SLC25A13 ATRX KTN1 IL23R BRME1 RELN CST2 ANTXR2 MRPL1 RUNDC3B VPS37B PRKAG2 BATF2 CFAP69 GTPBP10 NOL8 SLC6A11 DMTF1 SLC35D4 HTATIP2 RCE1 CDK5 CDKL2 CDS1 CILP2 INPP5B CXCL13 SRI RB1 KCTD3 RAD52 TRRAP CCDC141 IRAK1BP1 TLK1 FCSK SPEG PCLO OSBPL9 CCDC82 JAKMIP3 ELN PKN1 AUTS2 ABCA9 ABCB4 SAMD3 PPP2R1B FGF9 NTS UBQLN1 PLEKHG2 PTPRO NPIPB2 ADAM22 ROBO4 SUGT1 NMT2 CNOT6L TTK NUP54 STXBP5 PLSCR2 TM2D3 DOCK10 ASPH PRKG2 MICU2 SYMPK ARHGDIG FARSB TDRD6 FBXO9 GPAM ATP6V1D ESRRG COL25A1 IQGAP2 CPA6 RAB2A PPIE NCAPG ABLIM1 LRBA MAP4K4 IRAG1 KCNT1 SLC37A1 VPS36 BMS1 AGPAT3 TMEM230 TECTB SANBR CBLC DAPP1 HTN1 UBR2 TXNDC16 UBE2A DMRTC2 BIRC2 NRAP VWA7 NOA1 KPNA4 MRPS10 CTSH E2F4 EPHA5 PEX1 C4A AKT2 GALNT17 SNRNP200 ZNF804B RICTOR ATRNL1 DMAC2 SLC7A9 WDR77 LPIN1 KASH5 RSPH10B TMEM60 ZAN LIPJ ATG14 SMPD4 RFC1 RSU1 KIF6 GYS1 ELAPOR2 PIH1D1 DOP1B EFNA5 CUEDC1 DOK5 LPA SHFL LIMK1 PLA2G4C RALGPS1 LAT2 SNX19 KDM2A ADD3 SHROOM3 IFT43 USP34 VWA8 SMOC2 DYNC1I1 CPED1 CSTF3 CLDN12 PLCB1 MTMR2 OTOR RPS6KA4 TBCK RBM42 SNAP91 NSMAF GUCA1A RSBN1L PON2 SLC44A2 MYO5C ALG5 NSUN2 SH3BGRL HECTD1 SULT2A1 ACSL5 ARHGEF12 ZP3 TYW1 ASXL2 REXO4 ATG5 NAPG RUVBL2 SAMHD1 UBE2J1 FZD1 LARP6 GSAP CLIP2 PTK2B PHF11 NCKAP1 GIGYF1 PRELID2 CDS2 SLC45A4 SIMC1 NDUFAF7 ODR4 PHTF2 CACNA2D1 MOB3B RDX CD36 TMEM248 NMD3 HIP1 SEM1 STEAP2 SMC3 UBE3D RAB41 NPIPB5 MTDH SLC25A40 SEMA3C HIF1AN CDH23 CRTC1 ARHGEF10 SORCS3 PDS5B BCL9L KIT TULP2 CEP89
